Source: Rummagene, which extracts columns of genes from supplementary tables. Genes are given as human symbols even where the study used another organism, and not in the table's order.

Genes (10): S1PR5 CCNB2 CCL28 CCL4 CDCA8 CCL20 C3 ACKR3 KIF20A CXCR4
Column: cmar-12-13437.nxml--Gene
Caption: and CCL20, with the connectivity scores of the top 10 central genes listed in **Table 3**  The Top 10 Hub Genes in PPI Network with Highest DegreeC3CXCR4CCL4CCL20ACKR3S1PR5CCL28KIF20ACCNB2CDCA8

Paper: PMC7779301
